Paper: PMC13792703
Source: Rummagene, which extracts columns of genes from supplementary tables. Genes are given as human symbols even where the study used another organism, and not in the table's order.

Column: DataSheet1.pdf-1-MBNL1
Genes (9): QKI, CPEB4, SRSF7, SRSF3, RBFOX2, HNRNPC, PTBP1, SRSF1, FMR1

Column: Table1.xlsx-S1-Unnamed_1; Table1.xlsx-S1-Unnamed_38; Table1.xlsx-S1-Unnamed_151; Table1.xlsx-S1-Unnamed_167; Table1.xlsx-S1-Unnamed_174; and 7 more
Genes (230): APLP2, CUL7, YPEL5, TRIM36, SRSF11, MSI2, RMC1, DBN1, DMTN, ZNF433, NADK, CALU, NANS, DOCK7, TRMU, PITPNM2, STX2, SORBS1, ACAD8, MAP3K9, IMPA1, HMGXB4, NMRK1, PKM, PHLDB1, ODF2, RIMS1, DNM1, ASPSCR1, PRUNE2, HSD17B14, XPNPEP3, RRN3, CLASP1, WASF3, SLTM, WDR26, CTIF, KCNMA1, CCNH, RIPOR2, PREPL, GYG1, PRMT8, FNBP1, SLC25A17, LRCH1, ERBB4, AK2, RAN, CADPS, CRK, FN1, NCAM1, CTSB, TAF1A, CCNL1, FGFR2, SORD, TRAF3, USP16, SEC11A, SSBP2, ANKFY1, SDHAF2, SPOCK3, HDLBP, PRKD1, FLRT3, MEF2D, GPS1, HM13, CERS5, ARL6, PTPRM, CHL1, DST, STXBP5L, ORC3, EEF1D, ACTN1, GTF2I, TNFSF12, PDZD11, TCAF1, DCUN1D4, TSNAX, SLC35E2B, MARK1, SLC25A40, FPGS, DTNA, TBC1D9B, HIPK2, TTC19, SH3BP5, ZBTB16, CAMK2G, MED31, CPEB4, ATP6V0A1, MBP, TNK2, UGP2, C2CD5, EHBP1, TRPM3, PPP3CA, RTEL1, HSF4, FAM13B, SLMAP, ITGB2, ERCC6L2, RNF19A, MBOAT2, NEO1, HUWE1, L3HYPDH, GRIN1, RPAIN, DGKB, KCND3, ACSL6, TAF2, SERPINF1, ZFYVE21, P4HA2, AKAP8L, RPN2, PRPF39, CIBAR1, SYNE1, JMJD7, TBC1D7, NAGPA, AIFM3, ABI1, PIKFYVE, B3GALNT1, CAMTA1, YDJC, GSN, NFIX, SERGEF, CHIC1, TCEAL4, TRIM33, PBRM1, CFAP410, WDR77, SETD5, YIF1A, GEMIN6, MRPL10, ADCY5, UBE2I, UBE2G2, LAMB1, GPM6A, TMEM63A, ANK2, INPP5B, ASTN2, NUP62, OPA1, ADGRL3, DRC4, THOC2, NDRG4, CHCHD7, CACNA1E, SUMF2, CHPT1, TMEM39A, SLC44A2, ANXA7, SLC25A25, ANKMY2, MAOB, BRD2, CES4A, FAM219B, TRMT11, BCOR, REEP5, NUDT2, REV1, RPRD1A, WDR17, NRXN1, CDC42BPA, GRAMD2B, ZNF519, ABHD11, TSEN15, BOD1L1, SIPA1L1, NRCAM, CKLF, PLEKHA5, BEST1, FLYWCH1, RIN2, RUFY3, CARMIL1, DMXL1, WDFY3, SYTL2, TBC1D5, TMEM248, WARS1, U2AF1L4, PRPF18, TBC1D16, SLC43A2, CSMD1, WBP1, CUL2, PET100, PHF21A, PPIL3, ADIPOR1, NPAT, MAPK9, MYH10, P4HA1, BRF1, GMPR2, NSUN3

Column: Table1.xlsx-S1-Unnamed_2; Table1.xlsx-S1-Unnamed_209; Table1.xlsx-S1-Unnamed_214; Table1.xlsx-S1-Unnamed_259; Table1.xlsx-S1-Unnamed_264; and 2 more
Genes (228): LRCH1, WDR77, CUL7, SLC25A17, ZNF433, CALU, ASPSCR1, HIPK2, MRPL10, RAN, RIPOR2, SERPINF1, FPGS, MED31, TSEN15, PRPF18, SIPA1L1, TAF2, CIBAR1, TNFSF12, NEO1, STXBP5L, AK2, SRSF11, ACAD8, GPM6A, GSN, CHL1, AIFM3, MAP3K9, KCNMA1, SLMAP, GRAMD2B, DOCK7, OPA1, TMEM248, SH3BP5, MBOAT2, BRD2, YIF1A, FLRT3, TSNAX, TRPM3, BEST1, TBC1D9B, APLP2, ACTN1, PITPNM2, DRC4, U2AF1L4, FNBP1, TRMT11, TMEM39A, CADPS, WDFY3, NMRK1, NFIX, NRCAM, TMEM63A, GMPR2, RTEL1, WDR17, PRUNE2, PHLDB1, NPAT, MAPK9, USP16, IMPA1, DTNA, PRKD1, SDHAF2, PPIL3, ORC3, NCAM1, EEF1D, SLTM, TRMU, JMJD7, ANXA7, SEC11A, DMXL1, NANS, CLASP1, MSI2, DGKB, CFAP410, CHIC1, NUDT2, RIMS1, LAMB1, ABI1, NRXN1, CHPT1, TCAF1, XPNPEP3, MEF2D, INPP5B, TRAF3, HDLBP, GRIN1, CKLF, STX2, ASTN2, PIKFYVE, UGP2, RPAIN, CHCHD7, ERBB4, HSF4, SSBP2, GEMIN6, WBP1, SYNE1, CSMD1, ABHD11, P4HA1, SPOCK3, KAT14, TAF1A, NDRG4, REEP5, SYTL2, PRMT8, DCUN1D4, SERGEF, CTIF, CAMTA1, SORBS1, ERCC6L2, WASF3, BCOR, MARK1, FAM219B, DST, ACSL6, RPN2, RUFY3, PDZD11, WDR26, NSUN3, NAGPA, ATP6V0A1, RPRD1A, PTPRM, SETD5, CAMK2G, SLC25A25, PREPL, MYH10, ZFYVE21, P4HA2, UBE2G2, FN1, CRK, ADIPOR1, CARMIL1, FAM13B, CDC42BPA, RRN3, YDJC, ODF2, DMTN, ADCY5, ANKFY1, TTC19, HSD17B14, SLC25A40, HM13, PPP3CA, GYG1, UBE2I, THOC2, RIN2, ZBTB16, FGFR2, CTSB, CCNL1, TNK2, GPS1, ARL6, CACNA1E, ITGB2, L3HYPDH, MAOB, SORD, REV1, MBP, PHF21A, RMC1, C2CD5, HMGXB4, ANKMY2, CCNH, CUL2, NUP62, PRPF39, BRF1, PBRM1, TBC1D5, RNF19A, B3GALNT1, CES4A, TRIM33, DNM1, FLYWCH1, ZNF519, CERS5, ANK2, PKM, YPEL5, CPEB4, EHBP1, TCEAL4, SUMF2, PLEKHA5, KCND3, SLC44A2, NADK, WARS1, TRIM36, BOD1L1, SLC43A2, DBN1, PET100, ADGRL3, TBC1D16, AKAP8L, HUWE1

Column: Table1.xlsx-S1-Unnamed_34
Genes (228): ACTN1, KCND3, RPRD1A, GEMIN6, WBP1, SETD5, SDHAF2, PKM, ANKMY2, PTPRM, CACNA1E, ATP6V0A1, CTIF, U2AF1L4, ANXA7, FLYWCH1, USP16, TRPM3, GPM6A, MYH10, GYG1, PITPNM2, ANK2, INPP5B, KAT14, MRPL10, ABHD11, PRMT8, SRSF11, TCAF1, DCUN1D4, DNM1, NUDT2, SPOCK3, SLC43A2, SERPINF1, GMPR2, NCAM1, NDRG4, TBC1D16, ERCC6L2, DST, TMEM248, SUMF2, P4HA1, MSI2, NFIX, FPGS, MAOB, ZFYVE21, TBC1D5, BOD1L1, EEF1D, YPEL5, GTF2I, AK2, CTSB, ADIPOR1, NUP62, SYTL2, CFAP410, CDC42BPA, PRUNE2, RTEL1, FN1, WDR26, DOCK7, PDZD11, GRAMD2B, STXBP5L, REV1, TSNAX, FLRT3, ARL6, CERS5, MED31, TSEN15, TRAF3, PPIL3, HUWE1, CHPT1, SEC11A, ASPSCR1, SORD, GPS1, PPP3CA, TMEM63A, CLASP1, YIF1A, ADGRL3, CCNH, PBRM1, CCNL1, SLC44A2, MAPK9, BRD2, PRKD1, NRCAM, LAMB1, NAGPA, MARK1, CSMD1, BEST1, CUL2, CARMIL1, CES4A, SSBP2, NSUN3, DGKB, YDJC, CKLF, TRIM36, ODF2, NMRK1, RPN2, BRF1, TMEM39A, PET100, NEO1, HM13, FGFR2, SIPA1L1, WASF3, ZBTB16, SYNE1, ANKFY1, HDLBP, MAP3K9, SERGEF, FNBP1, HSF4, HSD17B14, REEP5, ASTN2, THOC2, RIN2, TAF1A, UBE2G2, IMPA1, FAM219B, NANS, PIKFYVE, ABI1, WDFY3, MEF2D, RRN3, L3HYPDH, GSN, NPAT, JMJD7, SLC25A17, CADPS, CUL7, CHL1, RUFY3, ACSL6, PHF21A, RNF19A, NRXN1, STX2, DBN1, CAMK2G, LRCH1, PLEKHA5, BCOR, ORC3, PRPF18, DMTN, RIMS1, TNK2, SLC25A25, CHCHD7, CIBAR1, SLMAP, DRC4, ITGB2, HMGXB4, CHIC1, TTC19, TRMT11, RMC1, APLP2, C2CD5, CALU, UBE2I, TBC1D9B, WARS1, TRMU, KCNMA1, PHLDB1, TNFSF12, SORBS1, ACAD8, SH3BP5, WDR77, SLTM, MBP, PRPF39, CPEB4, PREPL, UGP2, RAN, FAM13B, EHBP1, TAF2, DTNA, CRK, DMXL1, SLC25A40, TRIM33, AIFM3, AKAP8L, ADCY5, NADK, RIPOR2, TCEAL4, ZNF519, GRIN1, WDR17, P4HA2, HIPK2, ERBB4, CAMTA1, B3GALNT1, RPAIN, ZNF433, OPA1, MBOAT2

Column: Table1.xlsx-S9-Supplementary_Table_S9_Exploratory_RNA-binding_protein_panel
Genes (10): PTBP1, QKI, SRSF3, SRSF1, RBFOX2, MBNL1, SRSF7, FMR1, HNRNPC, CPEB4

Column: Table1.xlsx-S13-Unnamed_1; Table1.xlsx-S14-Unnamed_1; Table1.xlsx-S15-Unnamed_1; Table1.xlsx-S13_PROTEIN_EVENT_AUDIT-Unnamed_1
Genes (122): PTPRM, MAPK9, INPP5B, GYG1, CIBAR1, WASF3, CUL7, TBC1D16, SPOCK3, PRUNE2, NFIX, SLC44A2, PIKFYVE, RUFY3, CFAP410, WDR17, RRN3, TBC1D7, DMTN, NEO1, ADGRL3, STXBP5L, ANK2, TSEN15, SYNE1, DOCK7, TBC1D9B, RIPOR2, YDJC, NMRK1, SORBS1, CTIF, SIPA1L1, FNBP1, CDC42BPA, MED31, TRAF3, EHBP1, ACTN1, FN1, DMXL1, DNM1, CERS5, OPA1, APLP2, BCOR, GMPR2, KCNMA1, KCND3, ANKFY1, CSMD1, RPN2, SSBP2, SLC25A25, THOC2, ODF2, DST, U2AF1L4, GPM6A, ASPSCR1, BRF1, CADPS, SLTM, FGFR2, CLASP1, RAN, PPP3CA, PBRM1, NRCAM, GRAMD2B, BOD1L1, MARK1, GSN, GEMIN6, NRXN1, HUWE1, CHL1, CPEB4, SLC43A2, CAMTA1, RIMS1, HSD17B14, ZNF433, AIFM3, WDFY3, PRPF18, RMC1, ACSL6, CKLF, TAF2, FAM13B, DBN1, TBC1D5, CRK, ATP6V0A1, GPS1, MRPL10, HM13, MYH10, ASTN2, UGP2, ADCY5, LRCH1, PLEKHA5, HIPK2, CAMK2G, ANXA7, PHLDB1, ERBB4, SUMF2, MAP3K9, PITPNM2, CALU, TRPM3, C2CD5, PRKD1, CACNA1E, PREPL, ABI1, DGKB, P4HA1, PKM

Column: Table1.xlsx-S17-Unnamed_1
Genes (29): NRCAM, CFAP410, P4HA1, RMC1, DNM1, MED31, SLC25A25, HIPK2, KCNMA1, HSD17B14, HDLBP, GSN, SLC43A2, HUWE1, CALU, NEO1, P4HA2, CERS5, GRAMD2B, CUL7, GPM6A, TSEN15, NFIX, SSBP2, CPEB4, GEMIN6, C2CD5, PKM, ADGRL3

Column: Table1.xlsx-PRIORITY_OVERVIEW-Unnamed_1
Genes (74): CUL7, CLASP1, ANXA7, ZBTB16, ADGRL3, ORC3, ACSL6, PHF21A, SLC43A2, WDFY3, CADPS, GRAMD2B, DGKB, GSN, CRK, DTNA, SLTM, ASPSCR1, TSEN15, TBC1D7, NCAM1, P4HA2, EHBP1, GTF2I, OPA1, SETD5, HM13, SRSF11, ANKFY1, YDJC, CALU, FGFR2, CHL1, SLC25A25, TRAF3, UGP2, MAPK9, PBRM1, STXBP5L, KCND3, DOCK7, HSD17B14, ERBB4, FNBP1, GYG1, ASTN2, SUMF2, CAMTA1, PKM, XPNPEP3, SLMAP, MARK1, TBC1D5, NRCAM, NRXN1, NEO1, HDLBP, GEMIN6, SYNE1, BCOR, NFIX, APLP2, SORBS1, PHLDB1, PRPF18, LAMB1, PRPF39, CPEB4, CIBAR1, DST, ANK2, RIMS1, HUWE1, SLC44A2

Column: Table1.xlsx-S13_PROTEIN_MODELS-Unnamed_1
Genes (123): HIPK2, PRKD1, TRPM3, GPS1, DMXL1, CUL7, NRXN1, CRK, CDC42BPA, YDJC, GPM6A, RIPOR2, FGFR2, CLASP1, MED31, MRPL10, ADGRL3, PRUNE2, WASF3, TRAF3, MYH10, FN1, PITPNM2, GMPR2, ATP6V0A1, GYG1, TBC1D5, APLP2, KCNMA1, CAMTA1, ACTN1, CKLF, CAMK2G, GRAMD2B, CPEB4, HSD17B14, SLTM, TBC1D9B, TBC1D16, CADPS, SIPA1L1, BCOR, SLC25A25, ASTN2, BOD1L1, BRF1, UGP2, HUWE1, STXBP5L, RIMS1, INPP5B, GEMIN6, WDFY3, FAM13B, CACNA1E, PREPL, MARK1, SORBS1, TAF2, RAN, ERBB4, ABI1, U2AF1L4, EHBP1, OPA1, CIBAR1, NRCAM, ZNF433, RPN2, DBN1, NEO1, PHLDB1, PTPRM, GSN, SUMF2, CSMD1, CTIF, THOC2, ANKFY1, DNM1, P4HA1, C2CD5, CERS5, PIKFYVE, DOCK7, AIFM3, TBC1D7, DST, SPOCK3, MAPK9, DMTN, KAT14, SYNE1, MAP3K9, ADCY5, RRN3, KCND3, ACSL6, PLEKHA5, NMRK1, CFAP410, CHL1, ANK2, HM13, PRPF18, PKM, ANXA7, PPP3CA, SLC44A2, NFIX, FNBP1, ASPSCR1, RUFY3, PBRM1, ODF2, SSBP2, TSEN15, RMC1, WDR17, SLC43A2, LRCH1, DGKB, CALU

Column: Table1.xlsx-S13_PROTEIN_FEATURE_DETAIL-Unnamed_1
Genes (89): TBC1D5, SIPA1L1, ABI1, DGKB, CTIF, CRK, FNBP1, HM13, P4HA1, AIFM3, YDJC, ANXA7, BRF1, MED31, SYNE1, NMRK1, MARK1, TSEN15, PHLDB1, ACSL6, MAPK9, DBN1, TBC1D16, ODF2, ANKFY1, SORBS1, SLC25A25, PKM, THOC2, PRPF18, PITPNM2, EHBP1, ANK2, TBC1D9B, STXBP5L, CSMD1, CLASP1, RRN3, RPN2, SLTM, GMPR2, OPA1, TRAF3, KCND3, C2CD5, RIMS1, CKLF, NRCAM, NEO1, PTPRM, ERBB4, ACTN1, FAM13B, CAMTA1, WASF3, DST, DNM1, APLP2, SLC44A2, HSD17B14, FGFR2, PIKFYVE, ASTN2, GYG1, WDR17, HUWE1, CACNA1E, BCOR, TBC1D7, DMTN, MAP3K9, CPEB4, NRXN1, CADPS, ATP6V0A1, RUFY3, INPP5B, TRPM3, PLEKHA5, HIPK2, DOCK7, PRUNE2, FN1, PBRM1, NFIX, BOD1L1, PPP3CA, CAMK2G, GEMIN6
